Source: Rummagene, which extracts columns of genes from supplementary tables. Genes are given as human symbols even where the study used another organism, and not in the table's order.

Genes (1045): FRMPD4 ZMYND11 UNC80 RAB37 RASSF1 ADAMTS6 LENG8 NHSL1 G2E3 RASAL2 WDR75 TBC1D2 C4BPA CFAP298 ACTG2 COX10 CAPG TMEM186 CCAR1 ANK1 TM9SF1 MUC16 TCL1A HOXA6 ADAMTS5 PITX2 CASZ1 OR1L4 ZC3H6 STARD13 TRPM3 ALPK1 GAL3ST4 GABRG2 DGKA BRPF3 MINAR1 ELL TMEM150C CDR2L UBA5 PAX6 BIN2 LAMA1 SLC26A2 PEG10 PKLR SVOPL CAPN8 FMN1 PAM ALG11 ZFYVE26 PRRC2B SLC22A6 NADK GRM7 DNAAF1 PDE7A RPL36A EPC2 ZNHIT1 SUMF2 PXDNL TMEM59L TMIGD1 TEAD4 CSTPP1 ACOT6 FBXO46 IRS1 XPO7 PSG2 SRRM1 RPTOR SRGAP2 FREM3 EARS2 SACS DPYSL2 KCNAB1 GCKR RNF24 SGMS1 ELP2 PTPRZ1 TRIO BPTF CACTIN NMNAT3 EFEMP1 SV2B SS18L1 EPX ADAMTSL1 ACOXL VAV1 CCDC57 CRISPLD2 ARHGEF25 AXL KLK13 TPPP FAHD2B OR52L1 CXCR6 LRP3 DLK2 WDR97 RASSF4 MOCOS NPM1 RPGRIP1L LONRF3 FBN2 IRS4 GSTA3 MOGS SRPK1 GRM5 IGFBP1 MAK C19orf44 KIF26A TPTE FN1 GAPVD1 FUT7 ARID4A KIF26B GRIK2 SH3BP2 PPP1CA GSN PCDHA5 ZMYM6 FILIP1 NPHP4 OR4K15 SENP1 KIF21B OR6C75 TRIP13 ADAM15 ZFP64 CNOT12 FOXRED2 ATG7 ABCB11 FAAP20 VPS8 OR51F1 ZNF761 CCDC39 MAP2K5 PSD FMNL2 AGPAT1 AKT1 CABIN1 ANKRD13C VSIG4 ERBIN VN1R2 ZNF79 NRDE2 PPM1H ABCD4 SMPD2 DNHD1 MME HK3 RBIS FREM2 SLC15A2 FBP1 HES6 NGRN SLC6A15 TAB2 EIF4B TRRAP DCT BANK1 TBX18 AHCYL1 PHF14 BRD4 IVNS1ABP SMAD4 LRTM3 NSD1 MAP3K20 ENTPD2 ZNF398 CYP2C18 CALCR TTC38 HIP1R LAMA2 ZNFX1 TEAD2 RHOH KIF25 PCDHA4 ZMYM5 DDX27 BLTP3A MROH7 ZNF317 ING1 CELSR2 ATG4B OR5D13 CREB3L3 KLHDC7A OR10G3 ENTREP2 SYNE2 CD302 CAPN12 CFAP276 ITPRID2 CFAP20DC GCHFR AVEN HAP1 GALNT18 DRC5 OR1G1 PCDHA2 SCN1A CACNA2D3 DGLUCY VRK2 FBXW5 MBD5 TRPC4AP ACACB DOCK2 POLR2D MAP3K13 VWF SMAP2 NDUFAB1 TG TMEM119 MID2 UVSSA KIZ C11orf96 SLC17A5 DLGAP3 FAM216A COG7 LCNL1 SLC43A3 TMEM18 RNF149 CHRNB2 SRMS FBH1 AK8 IGF2R FBRSL1 SLC16A5 OS9 MYCL MYRF ZNF615 SFI1 GAS2L3 MAPK8IP2 FAT2 ZNF486 MBTPS1 UTP6 NFKBIZ PNPLA5 CHD9 IQSEC3 PTPN21 MYH8 C3orf49 LRRTM1 FLNC LMBR1 MAP4K5 TSNAXIP1 TNS1 USP5 EGR4 MTMR12 DENND2B CSMD3 WDSUB1 RFT1 ITGA4 SCMH1 ANKS3 CREBBP TNFRSF14 TMOD1 PCDHA12 ATRNL1 ALKBH8 SHC3 FRMD6 SPON1 PLD1 INTS10 FBXO27 COL28A1 MAN2A1 ARRDC5 MAPK15 NUMA1 ZBED8L NDUFB9 CLPTM1L PRKCD MYH14 SLC5A3 ATMIN NFYC RYR2 KCP BRAF TMED10 SFMBT2 CSMD2 NXF1 RANBP3 IGSF3 KCNK10 ISG20L2 SIGLEC6 BRF1 JADE2 PAPOLA CHORDC1 COL4A2 SDK1 COL27A1 NLRC5 PRMT1 IGSF9 SMC2 GRIK3 TBC1D22A SYNE1 MXRA5 MAGEB16 PRPF19 WNT2 C6orf118 CAPS2 NSUN2 ZFHX2 SPATA17 RAD51AP2 PNO1 SOHLH1 WWC1 TLE5 CSAD ALDH1A2 AP3B1 UCHL5 LYSMD3 GRM4 DUSP10 ARHGEF26 TTK SNIP1 PRKAR2A ALDH1L2 SOX13 ADAMTSL5 ENTREP1 SUPT5H MED23 OR4S1 ZNF586 SIRT4 WNK4 NGEF SUGCT SNX33 BBS2 GANC ASZ1 RFX6 DSC3 SPG11 NLRP1 GFI1 MYCBP2 SNU13 FNDC1 PHYHIP AMPD3 MGAT3 YIPF2 MAD1L1 SLC22A10 CD38 MED22 C3 CD163 DENND1B TMEM59 SLC43A2 ACBD3 CTRB1 XIRP1 MUC5B FLVCR2 RAPGEF5 CRYZ CYP17A1 ANO6 COG3 SAMD9 TRIM24 SNX1 FPGT-TNNI3K RNF144A FHIP1B ADAMTS13 MBIP FANCL UBN1 WFIKKN2 SPMAP2 PDLIM4 TRDN ARHGEF17 MCM7 DCSTAMP BEST3 HECTD4 PTBP1 PAK4 WNT7B CSMD1 UNC45A IDH1 ZNF462 LACTB EPB41 ATXN1 PPRC1 CRACDL LRPPRC LINGO1 TCTN1 NAPRT DES RRM2 TMEM44 APOBR CDC42BPB CCDC169-SOHLH2 FHAD1 ARHGAP31 EHMT2 UTP11 SPAM1 COBLL1 LRFN3 LMO7 OR7C1 TRIM10 CARMIL3 ITGB7 KLHL3 TNFAIP8 AGBL5 CCNB1IP1 PGBD5 SLC38A4 CDC42EP1 HERC1 PORCN FUT8 TUT7 RYR3 ZNF717 LOXHD1 SEC24C ARID1B NOD1 HTR3C LRRN4 ZAN PARP1 LEKR1 CAMTA1 DDX47 KLHL26 ULK4 TTC22 C1QTNF6 DEK ACHE HDAC4 MYO1F EIF4G2 PCDHA8 ADGRA1 MTA3 SLC26A7 DYNC1H1 MTURN LTBP3 CTSA ADNP SCN9A LMTK1 FIGN GFPT1 MYO15A OPLAH SHROOM2 PIK3C2G KIAA0825 IFIT1B SLC2A5 CNTN6 RXFP3 POMC MYOM3 GPR55 TAS2R41 RUNX1T1 TDRP SERPINB9 BCL9 SLC16A7 TIMELESS CSTF3 TRPM8 NPAS2 USP8 PPARG GATD1 IL16 EIF1AX MARK1 LINGO2 SLC27A6 IZUMO1 UNC13A CSDE1 KATNIP SLC35H1 PCDH17 ZBTB2 FASTKD4 TNC HOXD12 NRG2 FBXO32 ICAM5 SMARCB1 LRIG3 TSPAN32 LRP2 OXSR1 SLC35F1 ADIPOR1 NRXN3 TANC1 NAV3 MAN1A2 NUDCD2 ANO3 PAH COL17A1 MYOC LILRA5 ADCY5 F8 GPC2 CUL2 ABCD2 SLIT3 SOX11 ZC3HAV1 CYC1 SLC26A5 HOXA5 SYNJ2 ZNF106 DGCR2 PIP5K1B ENGASE FCRL5 PPP1R10 CCKBR PIWIL1 MAP2 PDGFB DIP2C KANSL2 UAP1L1 CSNK2A1 FARP1 TMTC3 SLC71A1 FAT3 ATXN7 ZDBF2 NCOA6 ATXN2 SH3BP5L MYL7 MAML3 NUTM1 ZNF606 RNF148 PSMC3IP TAAR1 CCDC40 TMT1B PDE2A NOTCH2 CFAP44 FLG NRXN2 LRCH1 VIRMA ZMYM2 CNOT3 SORBS2 ADRM1 NFKB1 CHD4 MEGF10 IL10RA ATP8B4 RGS12 STXBP5 SHOC1 PLEKHA3 CAMK1G SIGLEC10 MC3R ZC2HC1B ZNF10 DIP2B ALB MBP SUCLG2 ZBTB10 SHMT2 ATP5IF1 TSR2 FSHR FAM107B HDAC9 OBSCN SMG5 ATXN7L2 GDAP2 LCP1 SND1 ZNF296 NME4 REV3L SLC25A22 NPR3 UNC13C FPR3 ANO7 SLC12A5 NPR2 SLC2A14 FOXO3B NIPBL DPP3 RPS6KA4 C14orf119 SCTR HEATR5B DIS3L2 KDM1B NEB FKTN OPCML CENPU GUCY2D DNALI1 TSHZ3 ZNF618 PCARE ANKS1B LRP4 FSIP2 LRRFIP1 DGKI SLC27A1 CHTF18 APLNR SAMD4A ZNF729 LRP8 PRDM2 PNMA8A OTUD7A MTRF1L SLC37A4 KNDC1 AKR1D1 RRAGB AMOTL2 TRIM33 RNF213 CDC14B PRKD1 MYO16 VPS13B PCYOX1 IGFBP5 MDN1 MAGEL2 PNRC1 DDX23 ZNF668 FGGY PNPLA7 PAK6 NRF1 USP34 SLC2A10 CKAP5 STX11 PRDM10 GHSR OR2F1 PODN SASH3 RUFY2 DBP RHPN2 FUCA2 TMEM247 ANKRD44 DPF3 TMEM60 ZNF98 GLT1D1 ZNF629 ADCYAP1 KIF4A DDX51 CD36 ADAM10 SEC14L6 PCDHGA3 BEND3 SHCBP1 CHRNA4 MYO10 LAT2 MYH9 CCDC169 SLC6A16 ATP8A2 AGAP2 GTF3C2 MYOG DNAAF8 AKAP8 TTN NAP1L4 ADGRF5 HAPLN4 PIH1D1 EXOSC7 SRSF3 SETD1B FLG2 PSME4 HELZ2 KLHL18 FGD1 RAD51B ABCC12 TRMO KRT78 FSAF1 MAP1LC3B2 TCF7L2 PLEKHA7 GLIS1 DNAJC2 SAMD9L AGO4 CCDC166 DYNC2H1 PLXNA3 VCF1 TTC39C INSR RSPO4 SLC18A3 ADORA2A ZC3H15 FABP1 SH2B1 P2RY6 WNK1 PPP1R13B CEACAM19 MEGF6 CORO1B RIMS1 SAR1B DMTF1 FERMT1 KALRN NTN3 COG5 POMT2 DDX56 ITGA6 FLVCR1 OAT PCLO RTN1 AARSD1 SMARCAL1 RNF157 PKHD1 FURIN BRINP3 OSGEP SLC4A3 PRRC1 SEMA3E PPP3CC SMG1 SQLE C17orf75 OR2G2 IPMK ASTN1 SEC31A ZP3 BOD1L1 CNTNAP5 NKAPD1 MEI1 NAV2 ELP5 WNT10A ECEL1 OR2T27 MTRR INO80D SLC6A1 ARMC2 ZNF43 EFCAB5 PTPN13 TMTC1 ETHE1 PGR FOXO3 HDC MYO7B CD276 RDH11 DTNA CDC20 SBF1 OR2AP1 NEURL4 TRIM26 TBX20 LPCAT1 MAPK8IP3 SETX TDRKH EIF2S2 SLC25A41 SETD3 XCR1 NARS2 LDB3 TNIP1 NLRP14 CEBPZ SNX22 PROK1 KDM2B KDM4E DYTN POR SLC25A32 PIGV TAF4B ZNF559 ARF5 HYDIN RIMBP2 DCAF4L2 LOXL3 MATK JPH4 KHNYN SRP68 SPACA6 WFS1 DAGLA MIS18BP1 ZRANB2 SLC4A8 KRABD1 EPB41L1 ZNF557 HEATR6 MASP2 FOXR1 CLIP1 SYMPK BRD8 SLC45A4 BEGAIN VPS13C EPHA8 SLC7A10 SLC30A3 H1-8 ZNF621 SLC35D2 MED12L UPP1 PHRF1 DNAJC21 WDR24 ARL14EPL IMPA2 RC3H1 YJU2B BTBD7 ANAPC4 PTPRF MED12 SLC16A4 PLPPR2 KTN1 KCNG1 MAN2A2 EXOC4 MYH1 SYDE1 CLSPN IPO4 CLEC4C CACNG1 TBC1D8B STARD10 MYO15B AMZ1 ATP6V1G1 SOD2 RALGAPB SNRNP27 TEX2 DGKD ASAP3 KIF14 TRIM59 RAP1GAP2 CFAP97 SANBR IGSF10 CHRNB3 CRADD TAF1 INO80 CDC25C LRFN5 GCNT2 LCLAT1 LRP1 SPACA7 SLC44A1 ALDH16A1 FBXW7 TGM7 MIA3 TTC3 HOOK2 RHPN1 CELSR1 DEF6 ELMO1 DENND2A ADGRG6 CRTC2 OPRPN PTPRM WRNIP1 HBQ1 OR14C36 NOS3 CUX1 NKAIN3 CPPED1 PTPN23 KLC3 CFL1 INSL5 OCRL MED8 PCMTD2 RGS6 EIF2B2 OR2B3 CNTFR AHNAK MARK4 CORO7-PAM16 ZC3H7B PYGB PLXNC1 LRRK2 ATL3 COL12A1 GLI3 EHBP1L1 ISM1 FZD1 GLS2 CEP170 COPB2 TULP2 NOL4 GMFB APOB MRTO4
Column: ncomms12072-s2.xlsx-UH5T1-Gene
Caption: Supplementary Data 1Somatic mutations (SNVs and InDels) found in syCRCs

Genes (228): NCAPD3 ITGB1BP1 MPV17L TXNRD2 SNRNP27 SLC6A8 KIT SLC2A5 PRR16 ZNF559 TMCC2 PAM AK8 USP18 BRD7 NATD1 TNFAIP2 HEXIM1 OR9Q1 WNT5B TMLHE RBBP6 OR4F5 CDC27 NFASC NME4 CAPN12 TBC1D22A ERAP1 FRAT1 SIGLEC14 SLC35A5 AXL CDH5 HLA-DRB5 GAR1 IL10RA RNF17 RGS20 KLHL30 AHNAK SF3A2 DDX59 NUP205 SFT2D3 GLRB SLC11A2 DHRS3 VPS13C MATN4 ACSM1 CINP ADAMTS20 CCDC60 ITPR1 PSMC4 DRD4 TOP3B MAP7 CYP11B1 HCST CDH3 APBB1 TECRL SZT2 IMP3 PLP1 SIRT1 FLVCR1 KCNT1 ABCA3 ZBBX TRPA1 KCNIP3 COL1A2 PIF1 MOXD1 MGAT5B ABCC2 EIF4EBP2 FRG2 STYXL1 GNE MICU2 SERPING1 CENPE ABCA2 HMGB1 MAMDC4 SOS1 ACHE DMBT1 CALD1 GABRR1 FADS6 CHRAC1 ARHGDIG PLXND1 POGLUT3 RABEP1 PLA2G4E SEPTIN5 DCBLD1 TMEM44 OR4E2 SRRM2 NABP2 RYR3 SPATA21 ME3 APOB SPATA31A5 LRRK2 CAD SLC24A3 PPL KASH5 SLC22A6 RNF149 ADGRL3 CEP295 PGBD3 GLIS1 TTC3 CYC1 KCNK2 CHORDC1 SCN10A OBSCN TDRD3 OBP2B CACNA1A ACTN2 LILRB2 CSTF3 CES4A NHERF4 DNAJC13 DDX19A PRDM10 TMOD3 UTP14A WBP1 KCND2 ZNF385B PARP2 ARMC8 ASIC4 NOP10 EAF2 MYCBP2 CDH8 ECEL1 AHCY SOX21 NXN KNDC1 IYD PCGF2 ZDHHC8 INTS8 PTPRN2 TNIP3 HYDIN RTEL1 COL6A6 BPIFA2 MUC20 FOXP2 WDR83 MYL1 UNC5CL BCLAF1 GXYLT1 ZNF106 LCE1E SLC26A9 MYCL BPIFA3 ZAN C6orf118 SMARCA4 CAMK2B ITGA2 TPX2 ESYT2 ZNF534 TEP1 NDUFS7 HCAR1 KCNK10 ATRNL1 PNLDC1 ITGB5 CHCHD3 XKR4 HTR1A EHD1 UBE2I MUC2 CTSF NRF1 ZBTB47 ARID4A ACAD9 POMC PTGIS PCLO SVEP1 RELN SOWAHA LAMA4 FASTKD5 SLC47A1 OSBPL8 BICD1 ARVCF KLK6 HLA-DRB1 NHLRC1 HECW1 DNAJC21 GPRIN2 CDH17 TBX1 NXT2 MOGS YWHAQ
Column: ncomms12072-s2.xlsx-UH5T2-Gene
Caption: Supplementary Data 1Somatic mutations (SNVs and InDels) found in syCRCs

Genes (48): SLITRK5 MAP3K10 HIVEP2 SYCP2L ARID1A MTUS2 KEL GNL1 FARP1 FOXRED2 ZIC4 PTPRS CACNA2D2 CAPN15 MC2R DMRT3 VN1R4 PLG RFNG MUC2 SMARCD3 OBSL1 MEIS1 BRAT1 GAS7 PIEZO1 SRCAP ESR1 PCDHA13 GDF6 MEPCE TRPC3 AP1G2 DNAJC7 MDN1 IRX1 VPS41 LRRTM1 SVIL FBXL18 CETP MYT1L IFI44L GPX1 ARHGAP4 FAM3B SUSD2 CYP11B1
Column: ncomms12072-s2.xlsx-UH6T1-Gene
Caption: Supplementary Data 1Somatic mutations (SNVs and InDels) found in syCRCs

Genes (129): COL23A1 CNOT9 TNN TMEM132B RNF43 SCN2A CCT2 MOB3B TEKT1 ASB15 UACA AP2A2 SORCS1 BCL9L ST7 LRIT1 MPP4 PATJ SPN NCAPH2 OR51B5 PIEZO2 CTR9 KIF1B TRPM8 OBP2B FREM2 CDC50B CPPED1 UBR5 CSMD3 HSF4 KIAA1586 DVL1 NYAP1 FGF14 DLEC1 SLC6A2 PPP1R37 NALF2 PRRC2A TRPC7 SYNE1 RUSF1 VPS8 RRAGC CBY1 CCNB2 SATB2 USP28 FAM3C SDHA NUP205 ANO9 CPAP EEF1G CHRM2 FAM9A PPM1A SIX4 ACHE USB1 ABCA13 CD74 IMPG2 RPN1 CALN1 ENOSF1 NXPE1 MACROH2A1 SGTB EAF1 ZNF445 LRFN1 ANKMY1 C1QTNF6 RCBTB2 SOX9 ZNF462 MCC SCN10A ITGAM PXDNL ZFAT RB1 TTN PCBP1 ACTL10 ELFN2 ARGFX DCLK1 PPP1R2C RIPOR1 DACH2 GREB1 HK3 NINL FAM131A BTN1A1 ADARB2 OTX1 PCDHGB4 ANKFN1 MUC17 FHAD1 ZNF766 TBC1D2B KMT5A MYH10 AFAP1L2 KLHL5 INTS14 ZNF727 ARMCX1 TLL1 APC ZNF836 DNMT3A NUP210L PCDHA5 SMIM12 IQGAP2 BPIFB3 ENKD1 APBB1 APPL1 MAPKAP1 SLC26A4 CMYA5
Column: ncomms12072-s2.xlsx-UH6T2-Gene
Caption: Supplementary Data 1Somatic mutations (SNVs and InDels) found in syCRCs

Genes (92): ANHX OR6K2 KIF1C ATP8B1 PDE11A SRSF12 GDF10 WDTC1 LAMP5 ORC1 OR2M5 CPNE5 LRP1B PITX1 TTN HECW1 TMBIM1 TTC3 MUC12 LRRCC1 CYLC1 TRIM58 LGI4 TP53 LAMC3 RRP9 NDUFV3 KLHDC9 SLC18A3 KPNA1 USP20 KCNA1 PIAS3 FAT4 PCDHGB6 CLEC16A CDH10 FGFRL1 WDFY4 MATN2 LRP2 ZZEF1 ABCA2 SCN10A OR1B1 PEX26 CTNNA2 SMIM17 HECW2 EEF1A2 GIMAP8 PSD3 KRTAP4-3 EML5 MYL6 TREH NECTIN4 PLEKHD1 PATE2 BTAF1 ALKBH7 JMJD6 NUDT10 KCNA3 L3MBTL2 OR4C46 ZFP64 CHRNA7 TLL1 RYR1 ZFHX4 TNFRSF25 PROSER1 ADAM12 ADAMTS18 BRDT XRRA1 HOXD3 APC GYPB FSHR TUBA3E TPD52L1 ATP7B CBLN2 CELF4 SRCIN1 HP1BP3 GSN RBM6 ACHE LRP5
Column: ncomms12072-s2.xlsx-UH8T1-Gene
Caption: Supplementary Data 1Somatic mutations (SNVs and InDels) found in syCRCs

Genes (76): PCDH17 AKT1 TXK ACACB ADCY9 TCEA2 FUOM BPI UNC80 ALK NLRP1 METRNL PCIF1 TUBA3E KEL KMT2C KNL1 LRRC42 NRXN3 FZD9 ABHD5 NINL PAX1 ZNF341 MAPK8IP2 CHP1 SLC9A9 SLC16A12 ANKRD63 ACHE AHSG NYAP2 CDYL PXDNL LHX1 LUC7L3 FH TLL1 INPP5B NT5DC3 CCDC3 CBL DLGAP1 TAF2 PCSK6 ARHGAP17 IL32 TUBGCP3 FAT2 PLXNA1 SNRPC FN1 PLXNB2 KIF1B NCK2 LTA DRC11 MYOM1 PPDPFL KCNH1 PFKP JCAD CARD11 SRD5A2 MEX3B COL6A3 SALL3 HECTD4 ZIC4 TAF6 SLC13A3 RGS22 MYBL2 KRT81 PPP3CA SFRP1
Column: ncomms12072-s2.xlsx-UH8T2-Gene
Caption: Supplementary Data 1Somatic mutations (SNVs and InDels) found in syCRCs

Genes (890): TBC1D9B PGAP4 EFCAB11 SLC4A2 MAST1 RP1L1 NPNT STRADA PSTPIP1 NAV1 AMPD2 TSC22D4 WDR24 CEP170B GPER1 XYLT2 NRG1 AGRN PITPNM2 ITPRIPL2 SETD1B ADCY5 HECA TMEM259 PAIP2B COQ7 PKP2 PGAM5 SH3TC1 LAMA5 ZBTB7C DNAH10 PAK4 BRINP3 TESK1 CA4 SIX6 LRP3 NBEAL2 COL23A1 ZC3H12D POLR1B FHIP1B LENG8 ADGRL1 VENTX FOXN1 MST1 ZCCHC2 PLEKHG6 NRXN2 KDM4B PRMT5 ZDHHC22 AP5Z1 BEND3 MUS81 PPP1R15A RBFA PCGF3 SKIC2 MMRN2 SCAF1 PPP1R26 CTSA AFF3 FBXO6 NANOS3 TRAPPC14 TUBB2B SCARA5 STAB1 HTT HMGCLL1 SP6 STKLD1 RPTOR FGFBP1 GGA3 C2 GPC2 NOMO2 LGR6 ALG12 CPPED1 COL7A1 TNFAIP3 LIG1 ZDHHC16 NEURL4 IFT122 ZNRF3 EIF1B NRBP2 REPIN1 EVPL DNAH5 TRAPPC10 SSC5D CREB3L3 UPK1A SETD6 GTPBP1 MEGF8 CARD14 DAB2IP CORO1B CACNA1D ZNF641 POLR2A UBAP2L SLC35G5 UHRF1 SEMA3F CCIN VCP ICE1 C3orf22 CDX4 CSNK1G1 KIAA1549 MAP2K7 ZNF335 PFKFB3 HCAR2 S1PR4 TCF25 SOX17 MAGEL2 NT5C1A RIMOC1 CRYGD ANK1 CDC42EP1 PHF23 SLC27A5 FOXI1 PSMC4 FUT3 CDH16 SYNRG TSPO2 GIGYF1 TRIO POLD1 PTBP1 ZNF274 SPEN SPTBN2 ABCG1 CAPN15 TMEM63C CDK10 FEM1C ZNF513 MYH6 SPPL2C RIC8A PIP5K1C RHOT2 KMT2E SLC5A2 DNAH1 CLEC4G PPP1R10 MBD6 AGBL1 ABCA3 KLHDC10 TUB MRPS21 SOCS6 GCHFR SRCIN1 GTF2F1 ATP6V1B1 NLRC5 ZDHHC8 ZNF550 TPCN1 CUX1 TMEM139 PRMT1 LZTS3 DLGAP4 FOXN3 R3HDM4 POU4F2 CACNB3 C1RL CNGB1 SKI PER2 NANS GNB3 ACSF3 UQCRC1 SOX11 ZIC1 WNT5B EXD3 ABCB8 ZNF106 ZNF503 ANKMY1 ATP2A3 PHF21A ASIC2 TUBA3E EYA2 CARS2 HOXA1 ZNF687 KCNAB2 GRTP1 ACAP3 COL6A1 COL1A1 SBF1 UROC1 PRPF6 PAFAH2 RBM10 RASSF10 B4GALNT3 TEPSIN MAN2C1 FLNA MDK ACADS IL17RC RBM38 CORO2A SH3BP1 ZNF211 RGL2 ADI1 DRC12 GPR61 ZFP41 REC8 GP5 CDC42BPB H1-1 SLC6A18 CELSR2 PASK MED13 LSR PXK DGCR2 FRMD1 KCNA3 ATG9A TBC1D8 ADGRA1 AEN EFR3B OTUD7A GNAS TECTA EPS8L2 SALL4 KCNH6 DENND3 SYNGR4 INKA2 CYP4F3 PSD PGAP6 NOS3 RAB3IL1 GLI3 TBC1D24 STRN4 KCNK3 PLEKHG4 TARS2 ELAVL3 ILKAP XRCC1 PTPN23 RREB1 CACNG5 LILRB5 ESAM SLC8A2 TM4SF4 TSPAN7 KCNB2 COPB1 PRSS53 LAT2 BCL7B APOL2 ZNF772 CARNS1 CPZ PGAP3 LAPTM4B SLC38A3 CEACAM16 USO1 CUEDC1 WDR81 DNAJC21 PPP1R13L TRIM28 ABI2 SEC16A NOS2 PNLDC1 TRIOBP CCNL2 CHMP1A C2CD4C MPO COL9A2 TPPP TMC6 FANCA PDGFRB ABCA2 DMTN TEX14 ARHGEF4 CCDC166 TAP1 ARHGAP9 BABAM2 CIMIP2A CUX2 PLEKHH1 RBMXL2 SCN4A ACO2 NGLY1 MTA1 NCR1 MYH2 SEC13 MAST2 SLTM ARAP3 IQCH PDE6B DLC1 KLHDC1 DMP1 PDK1 THEMIS2 CEP152 SPTBN4 SNRNP70 AURKC PRDM10 MSS51 LTBR LZTS1 MEX3B ASS1 SLC35H1 SLC41A1 USH2A NAB2 ZNF541 PRDM15 BTNL3 HIF3A EME2 ERICH1 JAG1 TCEAL3 DNAAF5 URB1 CD180 EPPK1 ADAM12 LY9 ALPK3 EPS15 RHBDF2 SLC18A3 SHC3 SH3BP5 SLC38A10 PNO1 SLC25A11 GALNTL6 NFATC2 ZNHIT1 PROB1 MYO18A CEP104 LTB4R2 TMPRSS2 EVC PCNX1 ARHGDIA TMEM94 CAND2 A4GALT PIDD1 VTN PLAAT4 NLGN2 ALDH1L1 IQSEC3 SH2D3C PLEKHG3 HKDC1 POLG ARID1A NADSYN1 AGAP2 DPYSL5 PTGFRN INHBC GABBR2 ADAM2 SPTBN5 PC KLF17 PARS2 CDH22 SMG6 ZNF786 GRIN2A C2orf42 ZNF843 SLC8B1 GAK ICAM2 KLF3 FLII TRIM26 USP35 PLEC MIEF1 WDR19 USH1C ZNF281 RNF123 GNB2 KLHL34 ZBTB16 LSM14A TRPM5 ARHGAP23 DHX16 ZNF446 PRR12 COL4A2 LRRC3 TNNT3 TTLL13 STK35 ADAT3 PTGDS GMEB2 IQSEC1 MCF2L NOB1 KRT7 CD300LB TBX4 MBOAT7 GOLGA3 PCDHB1 IKBKE SVOP TRPC3 COQ8A CBFA2T3 TTC39C CAMTA2 SLC30A3 PTGS2 TBL3 PLB1 DUS3L UNC93A SLCO5A1 TMEM120A NFATC4 KCNA6 NKAIN3 SBK2 TSSK6 TBX2 MORC2 TRPV4 ITGAD SLC39A4 ZAN NCOR2 NELFB BICRA GREB1 LGI4 AP1M1 IFFO1 VWF RAB34 TMEM67 GMPPA NPTX2 TRMT1 TOGARAM1 ADCY7 GPT GDF5 SOX8 TGM2 EIF3G WNK4 FKRP ACOXL DDX27 TOR2A SOHLH2 NHERF1 DVL1 F10 HBM ADGRB1 KDM5B ISYNA1 CCDC88C OPN1SW PRSS50 GAL3ST3 AKAP8 APLNR CHAD CNTROB PHGDH PSD4 ZNF831 ST6GALNAC1 ABLIM2 PRKCD CDC42EP4 TBC1D26 LRRC27 FCGBP TECPR1 SHFL CHTF18 CCDC85B TENM2 MAN2B1 CAMSAP3 PARP6 B4GALNT4 TECPR2 FRAS1 TNFRSF1A ARAF BMP1 DPP7 TNFRSF18 TOE1 PLXNA1 PRKAG2 WWOX DAZAP1 SLC25A22 FIBCD1 NPC1L1 RIPOR3 TSKS MAST3 MCM2 MBTPS1 CPD SLC45A4 ZNF865 MYBPC3 FES BSN THBS4 FZD8 MOCOS HLA-DOB DBH DGKD DNMT1 MYO15B TMC2 PCBP3 ADM5 LONP1 BDKRB2 MFSD2A TEAD2 MYH7 ITGB2 MAPK15 RAD23A PHF14 ELFN2 ITPR3 DCAF8 TUBB1 PLCB2 ATP2A1 GRIN1 SYT2 LRTOMT NCS1 IQCN CSMD2 PRR11 YIF1A NEURL1B BCAN CDHR5 HGS CLSTN3 PCDHA9 ZSCAN5A U2AF2 WFIKKN2 PLOD2 PIEZO1 CASS4 CCDC92 NOSIP LMF2 GLYR1 ASTN1 RPS19 TSPAN18 XKR6 CASKIN1 TLE2 GRHL3 SZT2 CARHSP1 P4HA2 ISG15 TRIM71 SSR3 STK11IP INSRR CACNA1H SOX7 EGFLAM SCAP CST1 HAPLN4 SERINC2 PRKD2 ATN1 PDGFRL KANK2 DRC5 SP110 PDXP MYO7A NKD1 PLEKHO2 ODAD1 CIC TTYH3 PCNT WDR54 MAML1 ADCK5 BLVRB WNT3 MOCS1 RGS2 ZBTB7A PXN ALPG MON1A COL8A2 CIAO3 GLIS2 BRD3 RFX7 ZNF251 RTN4R PLAU MYH10 CYB561 MED26 PRRG2 TMEM201 WDR38 DIP2C ZGLP1 MYCBPAP FAM193A ZNRF1 COL5A3 SNX32 PRSS27 DPF2 PDE9A LFNG LEMD2 RCC1 ATXN1 TAAR8 SLC2A5 PTPRJ VPS25 RAPGEF3 DAPK2 INKA1 SLC2A6 GAREM1 MXRA8 HTR1A CBARP NUAK2 KDM2B ATP8B3 ACY3 CHD5 ZSWIM8 AAK1 CCDC9 QSOX2 XPC ERI3 ELL MYO15A VAV2 TPPP3 SSTR4 PLCD4 BCAR1 LTBP4 ACP7 EHMT2 THBS3 NR4A1 EMC10 APBA3 PPP2R5D CACUL1 MYH7B OR2T8 WNK2 RPS6KA2 EHMT1 SEMA3B DAPK3 RUVBL2 WDR88 ACTN4 ARHGAP27 OSBP2 MFSD11 TMEM121 OLFML2A TMEM179B SLC2A4RG ZNF417 GLDN ALS2CL TMEM204 USP4 TEDC1 DNAH14 SGSM2 MAD1L1 OGFRL1 CARM1 ATP2B3 FRAT1 TACC2 SLC52A1 DRC10 CATSPERG C10orf105 NEDD9 SLC25A29 ZC3H3 FXYD6 BAX MED22 PAX6 RUNX2 ETV5 EVA1A APBB1 CLASP1 CCR10 PLXNB2 SLC7A8 HIP1 SFRP1 KIRREL3 SAFB2 DRC8 EFCAB12 CRMP1 ZFHX4 CDC45 PCDHGB2 GPAA1 SIGIRR KRTAP4-3 LRP1 NAT16 FETUB HBG1 APLP1 SNX8 CD320 ZNF581 ETV3 ZFHX2 AP2A1 C8G AXIN2 CDK13 MDH2 PDLIM2 TGM6 RNF213 UBR4 PIK3C2B JUNB ENTPD5 FKBP1B GPS1 ZNF671 ZNF586 ADARB2 DDX11 DOCK4 SACK1A ZNF280D ARHGEF17 ZBTB20 RAB8A CHPF CALM3 PFKP AHCY PTGER4 ABCC3 NAPRT ACTL6B KIF1A ARFGAP1 PHF2 ABCC8 BAHCC1 MAP2 LAMA1 FAM78B DDX17 AQP8 HSF4 KCNB1 SLC1A6 AP2A2 SYT17 ZNF516 SSBP4 ADAMTSL4 GNMT GATA3 CATSPERD DIS3L2 IMPDH1 SDC1 SAMM50 MDGA1 INHBB SPON1 SMARCD2 KMT2C MAN2B2 TTC34 NAV2 GGN SCMH1 PAFAH1B2 EFNA2 SLC12A9 SACK1G MUC2
Column: ncomms12072-s2.xlsx-UH11T1-Gene
Caption: Supplementary Data 1Somatic mutations (SNVs and InDels) found in syCRCs

Genes (1868): ESYT1 RNF222 ZBTB4 ESPL1 FOXRED2 RYK AMBP KPNA2 TCF25 CHEK2 UGDH CEP295 BICD1 ATP4A LLGL2 ADGRF5 MOGAT3 SOAT1 ADAMTS10 KCNK9 LRFN3 C1QB ANXA7 NPR3 ROM1 LMNTD2 NOSIP ARFGAP2 NXN DNAH17 COL14A1 GATB PERM1 RRP1 SPRY4 TWIST2 IGFN1 PIK3C2B ZNF558 RGS20 PIP5K1C RNF38 CLUH CD53 GPR132 IL1R2 POM121C SLC17A9 NECTIN2 PLEK SHE GRIA4 KIF1A NECTIN1 SAMD14 OR52N5 SLC12A7 LTBR IL34 HCN4 CUL3 RAB28 PTCRA RANGAP1 ZYG11A PLA2G4F PPP1R3D FAM193A ABCA9 PPP1R37 SCN9A VKORC1 DIDO1 MAP7 CSMD2 MYOM1 THUMPD1 SPON1 LAMA5 SNX18 DUOX2 ZNF362 LRRC3B ASH1L KDM4A TTYH3 DYRK1B SLC38A8 ADGRG3 ADAMTSL1 FSTL4 EXPH5 PTPN5 CNTN6 RUNX3 PHKG1 PPIF CCRL2 PLXNB2 SLC13A5 HOXD8 ITSN1 GNL2 EML2 SFXN4 ADGRA1 TRAPPC12 GRID2IP RTN3 SLC10A2 BLVRB LENG1 OR10R2 OSMR KLK7 POU4F3 DOK6 DLK2 MFSD2A MOK ADAMDEC1 MTAP TPM2 KIF9 SCN3A TJP3 KCNJ9 ZNRF3 DCHS2 ING3 PSMA6 TRAPPC1 WFS1 HOXB3 ZNF142 GABBR1 OR4E2 DLGAP1 NBR1 CA3 SP1 OTUD7B ZBTB24 MAP3K11 UBAP1 LOXL2 CUX2 WDR93 USH1C GABRP PRMT1 SLC16A11 EIF4G3 FPGS RBBP4 MARCHF8 FUT4 DVL1 EIF3B ABLIM2 M6PR NLRP9 SIGLEC1 EIF2D VCP CPT1A ADCK5 SIT1 RNF122 AREL1 ACOX2 RIGI SYN3 GLI1 CARNS1 CNOT12 ETS2 INTS3 XDH SDK2 KIDINS220 CCDC88C SPINK5 LBH RABGGTA OBSL1 RASA3 NIPA2 LGR5 ITPR2 PC KCNG2 GPR26 APOH LSMEM2 MAP3K10 CRIM1 STRIP2 PGLYRP2 NYNRIN STOX1 SPPL2B NOVA1 TRIM9 H6PD BPIFB4 UBE2QL1 BACH2 IL4R CIMIP2B WNK2 PIP4K2C HAND1 KLF3 CYP2R1 CHD4 SP4 AFDN NEIL3 METTL27 KLHL22 ADAM10 CELF4 COA8 GATA3 SH3BP5L NOSTRIN HERC4 SIPA1 NFIX SLC48A1 GCHFR LRPPRC MMP8 SH3TC2 GASK1A BIRC7 KLHL18 PITRM1 NR1D1 ARHGAP20 CDCA8 PLPPR2 FTSJ3 CATSPERB DET1 ARL5C BLOC1S3 RAB20 ACTG2 ZC3H18 INTS2 PPA2 TULP4 FERD3L TCF15 TBC1D16 CCDC167 PPP1R10 RGL2 ZSCAN10 MTHFSD SCFD1 ASL FICD CNTROB PES1 C1RL PCP2 ANP32E OR4Q3 CDK11B OR51T1 PSMG1 RBM12B ATP6V0B CTBP2 PSME4 NCAM1 AGO4 ANKRD11 CHDH MMP25 OSBPL11 BCL9L DSCAML1 THSD4 MTHFD1L EPHB4 NFKB2 KDM2B USP24 NFS1 CRYM PA2G4 SSC5D NR2F1 PPP1CA SNX27 ENOX1 NPR1 MAMDC4 NUP133 GET4 MESD KLHL34 IGSF9B TSGA10IP MUC2 LEPROT SPATA21 MSI2 ADAMTSL2 SLC38A10 ZNF324 COL5A1 ZFHX3 HAS3 GRIA3 CIC TIMM50 DOLPP1 VPS37B USP22 GUF1 ZNF696 TM9SF3 FGFBP2 TTLL5 C11orf52 BRIP1 SHC1 NSMF NIBAN2 AHRR NUDT2 PIK3CA PTCH1 ZNF880 TIE1 TRAP1 ZNF235 ATP1A3 SSBP2 AKT1 LTBP2 FTCD PDE3A IMPDH1 TRH HASPIN SLC68A1 GRID1 HCK EVPL FUT2 HERC1 USP40 CCDC28A PSMA5 TSPAN12 NLRP4 POLD2 MCRIP1 SUGCT RTL6 VWA8 LRP3 C10orf71 EN2 ZP2 OBSCN PLXNA2 SLC27A2 FCGBP ITGB2 DYSF KDM4B SGSM1 SLFN11 PNPLA1 NRG3 DNAAF3 VPS52 ARHGEF40 GMEB2 SF3A2 RAPGEF1 DHX34 DPYSL5 PRKCG C17orf67 ANKRD9 SETD1B PABPC4 C12orf56 SEC63 ADAM15 IL18R1 PDZD2 SV2A AKR1B15 PRRT3 CRACD DIS3 SLX4 UTP20 LIN7B CAD TOX4 LIG1 ANO8 CCDC62 RFX7 MIER2 GCC1 FMOD FHAD1 PARP14 DHPS TMEM190 NR3C2 ENTPD2 SPAG4 ACLY PRKAG2 MEGF10 CCDC8 DNHD1 ZNF189 OR4L1 IGFLR1 CDC42BPG SERPINA3 HGD ACVR1 CENPA PXN CORO1A THBS1 RAPSN CNTNAP2 SCCPDH ADAMTS5 SGSM2 SQSTM1 PREX2 ACTN1 KRT13 MTRR TCN1 CHD9 SIN3A HIP1R TAOK2 PCDHA7 SDHB ENSA LRRC14 PRKCSH CKAP5 LY6G5C DTX2 FCN3 PIWIL1 FOXG1 TP53I11 GCGR NBEAL1 ANGPTL8 KL LRRN1 RAB11FIP5 ARAP3 OAS2 METTL1 EPS8 BBS5 SON USP42 TBL3 SLC2A9 LAMP5 RTL10 ARHGEF1 CFAP68 DOT1L MST1 KCTD18 GABBR2 LCK LMTK3 SH3BP2 PGAM1 ATP6V0A4 APBB2 STXBP2 FAM50B ZNF599 HJURP XKR7 DIP2C RNF31 PPP1R3F AGBL5 DUSP1 RNF43 SFTPD NEO1 ASAP1 LARP4B EMC1 SLC26A7 ICAM2 NR4A2 SERPINB10 PIK3C2G MYT1L TMCC3 GGNBP2 TTN HIRA RBP3 ZNF302 HOXD12 CCAR2 ARFGEF3 TMEM95 SYNRG FREM2 SALL3 KIF19 AACS LRIT2 CA14 ERCC2 GTF2A1L ADAMTS20 EBF1 R3HDM4 CEP104 DNAH5 BORCS6 ALK SEMA3G GRIN3B NOBOX LRWD1 TMPRSS2 CILP SH3PXD2A NPHP4 MEX3D ZNF91 TM9SF1 DENND2A ZNF804B KLHL5 CAMK2D SPTBN2 PROSER1 BCL2L11 FARP2 PRSS56 ZNF467 STMN3 MTARC2 ANTKMT DNTTIP2 IQCN DEFA5 PCLO SMC6 ZNF835 HAS1 REV3L MOV10 MLXIPL CDH16 ZNF598 EIF2S3 FAM234A TPCN2 TBCE PLEKHA6 KMT5C WHR1 MEIS3 UBXN7 BSCL2 MYO1F ERMP1 TNK2 MYH10 LAIR1 ARAF PDLIM3 DSTYK ENO1 CARMIL3 PRPF4 ZBTB7C SEMG1 CIRBP ARHGEF25 TUFT1 ZC3H11A RAPGEF3 ALDH1L1 PSD MYOT ATG3 PAQR9 ROR1 NDRG2 EPN2 ZNF43 TIMM44 RARA WDFY3 FBXO46 PCDHB12 KRT73 ALDH3B1 FETUB VCPIP1 ROBO2 PRPF19 TVP23A THBS3 UHRF1 NOS3 RTN2 GIGYF1 PLXNA4 MIA3 ZIC1 SEPTIN4 SPRED3 MYEOV BTBD2 PTPRT FBN3 CASP9 PPP1R9A NMNAT2 ZNF704 ATG2A RTBDN PSPN POLDIP3 MTMR10 RBM11 BCL3 FANCA GNPTG PCNP CR2 DENND2B THPO SPI1 SLFN12 STAMBP FLNB STK11IP PTPRC TXNRD3 IGSF11 SMPD4 MUTYH EARS2 CACNB4 COPZ1 CDC45 ABHD16A S1PR3 ABHD17C TMPRSS9 LRRC14B CHST13 ALPK3 KRTAP13-2 GRIN2B ZNF614 CAMTA1 VGLL4 LRRC47 MIDN HAGHL CARD11 NHERF4 BMPR2 TBX21 ZC3H4 ILDR1 EIF2B5 PGM1 CASP5 TBCD EXOG NEDD9 CHRNB2 SEMA4D FUT8 CHN2 RIOK2 GCNT2 POLR1B SLC6A6 KLHDC7A CASP10 RPS6KB2 BSDC1 CA5A RAB13 NSD2 NOTCH1 BICRA PTPRJ CCR10 LRR1 CDIPT ACTL6A KISS1 RAPH1 ICE1 SRRM2 XYLT1 SMTN MLIP PCDH12 CUL9 GRK4 MBOAT1 CFAP100 PDCD11 TRIOBP MICAL2 MAZ SCT SLC23A1 DBP GSE1 FBLL1 LGMN KIF5A SDE2 ATP8B4 TXNDC12 ANKS1B FOXN1 KIF23 ALPK1 PTK7 DCHS1 BTAF1 PRICKLE1 ADCY6 HDAC11 OR1J1 ADCY9 ADGRF4 SPSB2 GARIN2 VMA22 LDLR EGF PAX4 SMG9 PTPN13 SAA2-SAA4 HEPH TECPR1 PLCH2 ROGDI TUBGCP6 FAM135B WFIKKN1 DDX28 BTBD7 AGBL1 RFC1 NEB PCCB RBM17 ELOVL6 ZNF394 HPCAL1 SH3RF3 ZNHIT1 FLNC TCERG1 ANKHD1 TBC1D10A MVB12B TP63 TTC8 EMILIN3 PTPRM CEP19 IWS1 HYI MTMR14 AIM2 PPFIA3 CDC23 RECQL4 C4A ACTBL2 RIMKLA SRRM3 DENND4B GGT5 LPIN2 NLRC5 SEMA6A DOP1A ANAPC2 AHNAK2 PCDH10 WDR25 SCGB2B2 CDPF1 SRSF1 ACADS CMYA5 LRP5 REEP2 TMEM268 ZNF699 MRPS18B PAK4 LZTR1 COQ8B NFE2L1 MAN1B1 RLBP1 CASP8 JPH3 SNAP91 TAF1C SLC2A8 LRRC41 ARMC9 DSP TET3 CACNA2D3 SLAMF7 BRD3 TAS1R2 NPHP1 PABPC5 MAU2 ING5 NCAPG2 PACSIN3 NCOR1 PRSS35 ALOX5 SORBS3 HAAO RPS6KB1 ZMAT5 ITPR3 FAM3A TSPAN9 ZMYND15 HAUS3 NTSR1 THAP6 RNF169 EHBP1 LSP1 NRG2 CNTN4 GCN1 SRRT AP1G2 FOXO3B NUP62 TAP1 NAA35 ADGRG1 MMP9 PTK6 SUSD4 TRPM5 DCST2 ACBD3 SLC7A2 SMC1A PIEZO2 CLPB HDAC4 NYAP1 B3GNT3 GJB3 FLRT2 CXorf51A ECPAS THRAP3 ZNF146 ERAS TRIM24 NDUFA13 COL25A1 IL12B DMRTA1 ITIH6 GBA1 PDGFB TLE2 TSHZ1 PRKDC AP2M1 SZT2 CGN MAST4 ASAP2 PATE1 DNAJB5 FUCA1 CALD1 MEGF6 MINK1 RTEL1 BCL9 AMIGO1 PHB2 RAB21 CKMT2 SLC12A9 GZF1 LDB1 ERGIC1 ANKRD2 SLC25A31 COL5A3 IGSF6 UBR4 TRIM66 PRSS57 ZFP41 DDX54 FBXW9 KLF6 PAN2 GOLGA3 SLC35E4 RADIL BIVM-ERCC5 DNAJC13 UNCX ANGPT4 OTOP1 TRIP13 PYCR3 NCBP1 HAUS8 C8G LTBP3 AUTS2 ZFHX2 ZFP42 TSPOAP1 MYCBP2 ABCA13 OR56B4 CCDC78 ADAM33 BEND3 CACNA1H ZZEF1 NOD2 TCERG1L IL5RA PRSS23 CDHR1 ENPP6 ATN1 BBS4 ZNF628 OR51F1 RRP8 ZNF532 CELSR1 PIPOX VAC14 TENM4 RAPGEF2 STAMBPL1 FUS ADCY4 MTA1 FBLN1 PIANP ITM2C SUN5 LGI4 DDX39B KALRN CFAP45 TFDP3 ITGA8 CDH3 IL17RC FAM178B PLOD1 TMCC1 ITGA11 ACRBP GPANK1 CWC27 KCNQ4 NRG1 SIGLEC6 STAB1 MATCAP1 KCNJ4 SND1 DDX19B USP21 C12orf76 ITGA3 CHD6 DGKI KIF21A CTTN SPAG7 LRFN2 WIPF1 KIF7 PTPRU NFIA LRRC8A TRPC3 APBA1 ENTREP1 ALPL SRCAP ADK LTK ELFN1 CCAR1 SDC1 CHI3L1 IER3IP1 CDH23 EMC8 CCDC180 APOL6 SART1 KLF11 ITPKB NRXN1 MADD RASSF9 ARHGAP9 RUNX1 GBA2 CPSF1 LIMCH1 GNAZ ZNF469 MUC21 KATNB1 ANKRD36 ASB4 ARID1B CACNB3 KIF4A JPH2 TRIM41 FHDC1 PNLDC1 MLYCD CTTNBP2 TMEM115 USH2A ARHGAP33 SOWAHA KRTAP5-11 ZDHHC8 SELPLG LRRFIP2 FRYL SPESP1 SLC23A2 MYO5C TMC4 FGFRL1 MAGEL2 KCNB2 VWA3B SLIT3 ZNF77 PHACTR1 HOXB1 ANKRD33B ATP8B3 CREB3L1 SYNE2 MYT1 EEFSEC CHCHD5 FARSA MAP1S RSPH14 MUS81 MAST3 CABP2 COL4A5 SMG1 CYP8B1 ZNF572 CACNG8 PLAT SIPA1L1 FIGN VPS28 MED12 TMEM178B NFASC BAZ2A TBR1 RILP ZNF213 PLEK2 KDM5D PLXNA3 LIN9 ATP1A4 SELP MAPK12 GAA FLT4 PCK1 JAKMIP3 GBF1 HYAL1 MUC7 TRAPPC8 DOK7 MPEG1 CACNA1B RASD2 SPATA7 PTCH2 KHDC1L CABLES1 RGS9BP ZC3H7B NSMCE1 KIAA1958 ARID1A GPR35 PALM3 AKT2 GPR75 ZNF804A MYADML2 SLC4A2 DVL3 FHL3 CTNNB1 TTLL13 HPR LRIG2 TFAP2B KPNB1 CD1B SLC35E2B CLN3 DUSP5 C2 HPS6 HECW1 KCNU1 LYST DACT3 HS6ST3 RGS22 CEP192 ADGB SLC27A5 SMG8 KAZALD1 CAPN11 SHTN1 P2RX3 MARK3 SBF1 ACTL9 REPIN1 GMIP ESPNL OGDH ZNF415 SNED1 PRR5L KMT2A DDX27 CPPED1 MYBPC2 SACK1C ZMIZ2 JCAD SLC2A11 AGAP1 PLEKHG5 SH2D3A IRS1 ADAMTS16 CDAN1 ARHGAP35 TP53 BEGAIN PLGRKT TMEM94 CELSR2 FAM13B LOXL3 TSPAN18 APLP1 STAP2 GPR6 SHANK2 MGAM MCOLN1 LDB3 STX3 HLA-DPA1 NALF2 TRIO RHBG SIPA1L2 CDX1 GATA2 OPTN RANBP2 SLC67A1 ACSBG1 EP300 TCF7L2 CHPF2 GTPBP4 CD99L2 ANKRD44 ZNF792 OSCP1 ANXA13 RSPH6A PTPRG ITPRIPL2 TBC1D22A MLLT10 TOP3A TEK FN3KRP PRKCZ NEMF PTGDR2 RBM47 PER1 MAP2K4 RNF123 ANKIB1 MTTP BRD2 PHOX2A RINL CREBBP CASP2 FOXP2 SLC25A48 C19orf47 MEF2A SERPINC1 H3C2 TNR CTSD DNM2 EIPR1 PTPRN2 NEURL4 SH3GL2 CTTNBP2NL PGD AHCYL2 PTPRK FRMD3 CREBRF NOTCH2 KCNAB2 UTP3 YIF1B TRAF2 LRPAP1 BAX RGN GAPDH PTCHD4 FRS3 TMPRSS3 GPC2 AMPD2 TNS3 ELAPOR2 LMTK2 TEP1 PPL RNF213 RBFOX1 STAT5A BTBD16 CACNA1G STPG1 RAMP1 ULK1 UBE2C TMED10 LMO4 EDAR COG2 ESYT3 KSR2 SYCP3 MC1R TPP2 GFRA3 RGS16 SLURP1 DRICH1 ARHGAP25 SLC25A13 TAS2R5 RASA1 DCBLD1 ZNF574 CFAP144 ZNF841 ATCAY HNRNPUL1 SIM1 IVNS1ABP GALNT3 SPAG6 CNP NOTCH3 PCNT ARHGEF18 HYDIN PRDM14 SRL ATP6V0D1 USP19 EPHB3 NAA25 TRPV4 SIPA1L3 ENO4 AMOTL2 SNUPN TM4SF5 TIMM17A PDE4DIP PLTP HLX PCDH19 ST3GAL2 TMEM201 KIAA1755 VSIG10L UBXN6 CLDN7 PCDHA5 RAB42 C17orf75 VEZF1 IZUMO4 MLF2 SLC2A6 KRT6B EIF4E1B KPLCE GLDN HK1 ALPI GPR143 CBLB SYT8 CDT1 LRCH3 MYH14 OR1A2 LRRC8E TAF13 FBH1 BOLL NUBPL POLE ZNF831 CUEDC2 ARHGAP27 TPO MYOD1 NDUFAF6 POLR2A ECE1 DOCK6 GALNS LRRC32 PLEKHS1 LSS SASH1 PTMS NOL6 ZNF420 SEC14L1 NELFA DDX49 WFIKKN2 JARID2 SRGAP2 TET2 PSORS1C1 PTPRA TBC1D4 PRDM11 TBC1D10B FKBP11 SHC2 CFAP65 RFPL3 CCND3 LRP2 DDX47 COL27A1 SIGLEC15 PLXNA1 WDR20 TMEM132A FFAR3 MORC2 DDB1 OR10A2 PKD1 TMPRSS6 ADAMTSL4 TMEM186 SSBP4 KCNJ12 FGD5 CHST2 DCPH1 CXXC1 CNOT1 FNDC4 PCDH11Y RASGRP2 KIF5C TDP1 INSM1 MYORG PROCA1 CORIN PCNX3 NADK WDR90 SLC45A4 MAD2L2 UQCC2 ADGRG6 DHX57 NDST2 SPATS2L TDRD12 FHIP2A HDGFL1 CHD3 ZFP64 RYR3 PMM1 BIN1 MYOM2 GIPC3 TEX11 TNK1 AKAP1 GAREM1 APP TLE1 HSF2 PLEKHH1 CPT1C MBD6 TRPM1 NUP210 RASSF1 CALHM1 YJU2B PRCD DDX39A SPTY2D1 RSRC2 SLC1A5 VIPR2 OR4B1 CEP57L1 GATD3 ZNF160 SRCIN1 SRPK2 PCYT2 ILF3 OLFML2B CD4 ZNF391 CTPS2 PDCL PLA2G2D ACACB MYH11 CAMK2B DDX23 ZNF544 TRIM27 UNC13A SOBP BBS1 BCAR1 IFT122 MAP3K2 PCDHAC1 TMTC1 LAMP3 DNAH14 MED13L NR1H2 GDI2 ATRN PARP11 GPRC6A NACAD PPFIA2 ABCC3 SLC43A2 VWA5B1 SBNO2 GALNT9 AFF3 CUX1 KIF17 CETP TARS3 SHB ARID4B SHROOM3 ETV7 CFTR OTOL1 LYZL6 FCSK SHROOM2 MBOAT7 TMEM214 GPR179 MAP4 CEP170B RNF103 ZNF71 WNT2 PDPR TBC1D1 ZNF608 STON2 LMBR1L RRBP1 ENGASE PITPNM2 JAG1 NACC2 DDC DAG1 RHPN1 ASGR1 NUDT16 IL17RA BAIAP3 CNTLN IFT140 WDR33 BEND5 NUDCD3 RYR1 SLC37A1 CHD8 STAB2 GP1BA PCSK6 BCAR3 ATP10A FAM107B TNNT3 KIRREL3 COPG2 EPHB2 CHRNA4 DIPK2A MED1 SMOC2 LGALS9C CTNS DGLUCY SMURF2 KIF12 FBXO38 NPAP1 REC8 DGCR8 DISP3 ENKD1 SACK1H TMEM131L NLRP6 AJM1 LRP10 GABRA4 TPM1 EPC1 DNAH10 BSN GABRD UBAP2L FCHSD2 RBBP8 HBA1 NAGK OIT3 NRXN2 CTRC KIN PHLDB3 IFIH1 EXD3 SDF2 COMMD2 CA10 ANKLE1 BTN2A1 SPPL3 G6PD MAN2B2 PLA2G4D TNPO1 HMGB1 DYNC1I1 ADAMTS9 LRTM3 ADAM23 IL17RD MKS1 RFPL4A NEU3 PLA2R1 COL17A1 TMEM163 MEPCE CD3G HNRNPF EPHA8 PRDM1 BRICD5 HRH1 S1PR2 FAM229A PRDM16 LSM14A NBEAL2 COL3A1 TMEM60 SDSL RHPN2 DST CYFIP1 OTP NPEPPS FAM47C PXDN N4BP1 CCDC136 ZNF721 STK25 RRP12 GPR156 SRXN1 DCAF1 PDC RERE CHD1L DTNA ITIH4 TIAM1 ZACN FKBP10 SAAL1 SOX2 ZNF526 BCAN MYH9 TARS2 PER2 GPAT2 RASIP1 PTPN18 ITGB1BP1 DVL2 SH3BP1 MUC16 RNF208 FDXR UBR5 NEDD4L ANKK1 PHRF1 TACC3 PGAM5 HMBS PUM1 SETX ZNF837 RPS6 DDX51 MNT UFSP2 SLC15A1 POLD1 STX18 TM7SF3 ZCCHC14 FIZ1 DNAJC14 TGM6 TNRC18 COL13A1 CDC25C AAK1 TRMT44 CBFA2T3 DDX21 ERVV-1 ALAD DIS3L2 ABCF1 COL8A1 BAIAP2 ZMYM4 SUMO1 TTI1 LENG8 RTL5 CHRD METTL3 MRRF UBE4A UBR2 PLCE1 GRN PLEC SEPTIN8 ALS2CL FBXW7 PMP2 MRPL9 CHRM3 RYR2 TOR4A GRINA PPP2R1A PIEZO1 DOCK9 FIRRM RRM2B ANKRD27 PTBP1 SIVA1 PSD3 DDR1 OR6Y1 EFR3B CDC14B SHISA2 ITIH1 CHEK1 YJEFN3 KCNC4 ABHD12 ADGRD1 KIFC3 NPEPL1 CHAT CYYR1 SORL1 ZEB2 CYP2B6 DHX8 CPNE2 FLG2 IQSEC1 PON1 PRMT8 GHRL PCDHB5 POMC STARD10 CNNM3 RALY DRC7 CRTC1 MTCL2 TTLL7 NLRP1 CAMTA2 NPRL3 HTR6 TEC ZNF672 CYP2A7 TEAD3 CSGALNACT1 ULK3 EDC4 TSLIG3C PRRG1 SCN11A UCKL1 INPP5F PLEKHM1 PASK PLSCR1 GLI2 TMEM176B FAM107A OSR2 ZSCAN22 CKM SVEP1 TRPM8 CELSR3 DISP1 ACSL1 FIS1 DPYSL3 S100A11 ZNF496 ADRA2B ABCC1 HERC2 SPAG9 RAET1G SNU13 C3 BMP8B XKR6 SDHAF1 PCDH7 OR13F1 ABCG5
Column: ncomms12072-s2.xlsx-UH11T2-Gene
Caption: Supplementary Data 1Somatic mutations (SNVs and InDels) found in syCRCs

Paper: PMC4935966 (part 5 of 5)
